Paper: PMC11992530
Gene lists read by software from the paper's tables and supplementary files (Rummagene). Names were converted to human gene symbols, whatever the organism studied; row order is not kept.

Column: mmc10.xlsx-Internal-Mutated_gene_or_syndrome
Genes (7): SDHC VHL SDHD SDHB SDHA RET NF1
